Paper: PMC2330045
Source: Rummagene, which extracts columns of genes from supplementary tables. Genes are given as human symbols even where the study used another organism, and not in the table's order.

Column: 1471-2105-9-172.nxml--Gene_name
Caption: type of data indicated a relationship to cancer (Additional file 7). This list comprises 11,**5**  Analysis of predicted cancer genes in Table 4. Column "related to cancer" indicates whether literature [43] and information coming from UniProt [44], Reactome [45] and GO [46] indicate a strong involvement in cancer (++), somehow related to cancer (+) or not related to cancer (-). Literature references for each gene found to be involved in cancer are provided as additional file 8CDK9GATA2ATF2CCNB1CSNK2A2PPARBPCSKKIN27CUL1DKFZP686I18166STAT5BMCM7SURB7MST1RKHDRBS1SYKKDRNME2POLR2BSRF
Genes (18): MST1R, CSK, MED21, KDR, GATA2, MCM7, CDK9, SRF, KHDRBS1, STAT5B, CSNK2A2, NME2, POLR2B, ATF2, SYK, MED1, CCNB1, CUL1
